Gene lists read by software from the paper's tables and supplementary files (Rummagene). Names were converted to human gene symbols, whatever the organism studied; row order is not kept.

Genes (34): AIMP1 BCL2 CAT CD1D CDC34 CDC42BPA CLC CSK CXCL8 CXCR4 DUSP1 FEN1 GNLY GPX1 GZMA IFNGR1 IL1A LSP1 ORC4 PAK2 PLAGL1 PTPN12 PTPN6 PTPRO RALBP1 RBMS1 RIOK3 RYK SNCA SUN2 TENT4A TRIM13 TRPV2 WHR1
Column: ehp0113-000233.nxml--Unnamed_2
Caption: altered expression levels in welding fume–exposed individuals in comparison with their own baseline samples (**Table 4**)  Genes with altered expressions in response welding-fume exposureGene symbolaIL8IL1ACXCR4SCYE1RALBP1FEN1IFNGR1CD97LSP1GNLYCD1DCLCBCL2GZMAPTPN6SNCAPLAGL1GPX1DUSP1CATCSKPOLSPTPN12RIOK3ORC4LRFP2PAK2PTPROUNC84BCDC34RYKCDC42BPARBMS1TRPV2STK19

Paper: PMC1277870
